Source: Rummagene, which extracts columns of genes from supplementary tables. Genes are given as human symbols even where the study used another organism, and not in the table's order.

Genes (12): POP5, KRTCAP2, THBS3, PLAU, ZDHHC24, PGAP3, CPEB4, KAT5, UBQLN4, PRXL2A, FUT8, UNC13D
Column: fgene-15-1426860.nxml-TABLE_2-Ensemble_ID; fgene-15-1426860.nxml-TABLE_2-Gene

Paper: PMC11330811
